Paper: PMC12629053
Gene lists read by software from the paper's tables and supplementary files (Rummagene). Names were converted to human gene symbols, whatever the organism studied; row order is not kept.

Column: 13048_2025_1844_MOESM1_ESM.docx-2-Genes
Genes (5): NMBR, GRPR, PCNA, GAPDH, NMB
